Source: Rummagene, which extracts columns of genes from supplementary tables. Genes are given as human symbols even where the study used another organism, and not in the table's order.

Genes (10): MLLT1, LIMK2, TMEM86A, AFG3L2, CBFB, SNIP1, IQSEC1, PKNOX2, RPS12, GNL2
Column: fnmol-15-904913.nxml--Gene_symbol
Caption: (Figure 1C). Those with a very high P value of DMPs were listed in **Table 2**  A list of genome-wide significant DMPs with log10P value > 9.0RPS12IQSEC1SNIP1CBFBTMEM86ACDRT15PGNL2LIMK2MLLT1SFI1AFG3L2PKNOX2

Paper: PMC9201693
